Paper: PMC8919236
Source: Rummagene, which extracts columns of genes from supplementary tables. Genes are given as human symbols even where the study used another organism, and not in the table's order.

Column: mmc2.xlsx-Sheet1-KEGG
Caption: Multimedia component 2
Genes (13): OXSM ACSL4 MCAT ACSL1 ACACB ACSBG2 OLAH ACSL5 ACACA FASN ACSL3 ACSBG1 ACSL6

Column: mmc2.xlsx-Sheet1-Unnamed_2
Caption: Multimedia component 2
Genes (27): ELOVL4 HSD17B12 ELOVL3 HACD4 ACOT1 HACD2 HADHB ELOVL6 ELOVL1 ELOVL5 TECR HADHA ACOT4 ELOVL2 PPT2 ECHS1 THEM4 THEM5 MECR ACOT7 HACD1 HACD3 PPT1 ACAA2 ACOT2 HADH ELOVL7

Column: mmc2.xlsx-Sheet1-Unnamed_3
Caption: Multimedia component 2
Genes (44): ACADVL ADH4 ACSL4 ADH1C EHHADH ACADL HADH ADH6 CYP4A11 CPT1A ALDH1B1 ACADS ACSBG2 ECI2 ACSL6 ADH7 ACAA1 ALDH9A1 ADH5 ACOX1 ACSL1 ACAT2 ECI1 ALDH3A2 CPT1C ECHS1 ALDH2 HADHB ACADM ALDH7A1 ACSBG1 ADH1B ACADSB CPT2 CPT1B ACAA2 GCDH CYP4A22 HADHA ACAT1 ACSL5 ACOX3 ACSL3 ADH1A

Column: mmc2.xlsx-Sheet1-Unnamed_4
Caption: Multimedia component 2
Genes (10): OXCT1 HMGCS1 BDH1 HMGCS2 ACAT2 HMGCLL1 ACAT1 OXCT2 HMGCL BDH2

Column: mmc2.xlsx-Sheet1-Unnamed_5
Caption: Multimedia component 2
Genes (19): DHCR24 DHCR7 LSS LIPA FDFT1 SQLE SOAT1 EBP HSD17B7 CYP51A1 SOAT2 TM7SF2 MSMO1 CYP27B1 NSDHL CYP2R1 CEL CYP24A1 SC5D

Column: mmc2.xlsx-Sheet1-Unnamed_6
Caption: Multimedia component 2
Genes (17): CH25H CYP46A1 CYP27A1 ACOT8 SCP2 AMACR HSD3B7 CYP7B1 AKR1C4 AKR1D1 CYP7A1 CYP8B1 ACOX2 CYP39A1 HSD17B4 BAAT SLC27A5

Column: mmc2.xlsx-Sheet1-Unnamed_7
Caption: Multimedia component 2
Genes (59): UGT2A2 CYP11B1 CYP17A1 UGT1A9 HSD11B2 SRD5A3 UGT2B28 UGT1A4 CYP7A1 STS HSD3B2 HSD17B6 CYP3A7 UGT1A1 CYP21A2 CYP11A1 CYP19A1 CYP3A5 UGT2A3 HSD17B7 HSD17B3 SRD5A1 UGT1A10 UGT2B10 UGT1A5 CYP2E1 CYP11B2 UGT2B4 CYP1A2 CYP7B1 CYP1A1 HSD17B8 AKR1C1 UGT2B11 HSD17B12 SRD5A2 LRTOMT UGT2B7 AKR1C3 AKR1C4 UGT1A3 HSD17B1 CYP1B1 UGT2B15 COMT HSD17B2 SULT2B1 AKR1C2 HSD3B1 CYP3A4 CYP3A7-CYP3A51P UGT1A8 AKR1D1 UGT2B17 HSD11B1 UGT1A7 SULT1E1 UGT1A6 UGT2A1

Column: mmc2.xlsx-Sheet1-Unnamed_8
Caption: Multimedia component 2
Genes (96): LPIN3 ACHE DGKD PLD2 DGKA PTDSS2 ETNK1 LYPLA2 PLA2G2C GPD1L LPCAT3 DGKK LPCAT1 PNPLA6 MBOAT2 PLB1 PLA2G12B DGKB PLAAT3 DGKQ PLPP5 PLA2G4C PLA2G4A PLA2G4D GPD2 PLD3 PLPP4 PTDSS1 PNPLA7 GPAT2 PCYT1A GPAM ADPRM AGPAT2 GPAT4 PCYT1B PLA2G3 DGKH CDS1 PLA2G2A ETNK2 GNPAT SELENOI PLA2G2F CHKB PLA2G2D DGKI PLA2G4F CHPT1 PLA2G5 AGPAT5 LPGAT1 MBOAT7 DGKG DGKE PLA2G1B PLPP3 CRLS1 DGKZ CDS2 JMJD7-PLA2G4B CEPT1 ETNPPL LCAT PLD4 LPIN1 GPCPD1 GPD1 PLA2G6 PISD PLPP1 AGPAT1 LPIN2 PGS1 PCYT2 MBOAT1 PLD1 CHAT PLA2G10 CDIPT AGPAT3 PLA2G2E PLA2G4B PHOSPHO1 AGPAT4 PLA2G12A PLA2G4E LPCAT4 PLPP2 GPAT3 LYPLA1 PLA2G15 CHKA LPCAT2 LCLAT1 PEMT

Column: mmc2.xlsx-Sheet1-Unnamed_9
Caption: Multimedia component 2
Genes (47): CHPT1 PLA2G6 LPCAT2 PLA2G2C PLD2 PLPP3 PLA2G4F JMJD7-PLA2G4B PLD3 PLA2G2D PLA2G4B GAL3ST1 PLD4 PLB1 GDPD1 PAFAH1B3 PLA2G7 PLPP2 PLA2G2A PLAAT3 PLA2G4E PLA2G2F PLA2G10 PLA2G1B PLA2G4D ENPP2 PLA2G3 PLA2G12B AGPS PLA2G12A PLA2G2E CEPT1 TMEM86B UGT8 GDPD3 PLA2G4A PAFAH1B2 ENPP6 PLD1 PLA2G4C PAFAH2 SELENOI PAFAH1B1 PLA2G5 LPCAT4 PLPP1 LPCAT1

Column: mmc2.xlsx-Sheet1-Unnamed_10
Caption: Multimedia component 2
Genes (62): CBR3 LTC4S GPX5 PTGIS CYP2C9 PLA2G2E PLA2G2C CYP4A11 PLB1 GPX1 GPX3 PLA2G4D PLA2G12A CYP4F3 CYP2E1 PRXL2B GGT1 GGT5 PLA2G6 CYP2B6 ALOX12B EPHX2 PLA2G5 LTA4H PLAAT3 PLA2G3 CYP4F8 PTGDS PTGS2 PLA2G4B PLA2G2D CYP2J2 GPX2 GPX6 HPGDS CBR1 CYP4F2 AKR1C3 CYP2U1 CYP2C19 ALOX15B PTGES PLA2G1B CYP2C8 PLA2G2A PLA2G4F TBXAS1 PTGS1 PLA2G2F ALOX12 ALOX15 PLA2G4A ALOX5 JMJD7-PLA2G4B PTGES2 PTGES3 PLA2G4E PLA2G4C PLA2G10 GPX7 PLA2G12B GPX8

Column: mmc2.xlsx-Sheet1-Unnamed_11
Caption: Multimedia component 2
Genes (29): PLA2G2E CYP2C19 PLA2G1B PLA2G4F PLA2G10 PLA2G2C PLAAT3 PLB1 PLA2G4A CYP2J2 ALOX15 PLA2G12B PLA2G3 PLA2G6 CYP2C8 PLA2G4B CYP3A4 PLA2G2F PLA2G4C PLA2G2D CYP2E1 PLA2G4D CYP2C9 PLA2G12A JMJD7-PLA2G4B PLA2G4E PLA2G2A CYP1A2 PLA2G5

Column: mmc2.xlsx-Sheet1-Unnamed_12
Caption: Multimedia component 2
Genes (25): PLA2G2D PLA2G2F JMJD7-PLA2G4B PLA2G4C ACOX3 PLA2G2A PLA2G1B PLA2G4E PLA2G12A PLA2G4F PLA2G6 PLA2G2E PLA2G4D PLA2G4B PLA2G5 PLA2G2C PLB1 FADS2 PLA2G4A PLA2G10 PLA2G12B PLA2G3 PLAAT3 ACOX1 ACAA1

Column: mmc2.xlsx-Sheet1-Unnamed_13
Caption: Multimedia component 2
Genes (47): KDSR SMPD1 CERS4 NEU1 SMPD3 SGMS2 CERS6 ACER1 PLPP3 CERS1 GBA2 DEGS2 SPHK1 GALC B4GALT6 ACER2 ASAH2 CERS3 SGPL1 SPHK2 PLPP2 UGT8 SMPD4 DEGS1 ACER3 GLB1 CERS2 GBA1 SPTLC2 PLPP1 ARSA GLA SGPP1 SMPD2 CERS5 SPTLC3 UGCG CERK NEU2 GAL3ST1 NEU4 SPTLC1 ENPP7 ASAH1 SGMS1 SGPP2 NEU3

Column: mmc2.xlsx-Sheet1-Unnamed_14
Caption: Multimedia component 2
Genes (48): ACAA2 ACADSB FASN FADS1 CPT1C ACOX3 ACSL3 ELOVL5 TECR ACSL1 PPT2 HACD4 ELOVL6 ECHS1 ACADS ACSBG2 SCD PECR CPT1B HADHB ACACA ELOVL2 OXSM MECR SCD5 ACAT1 HADH HACD1 ACSL6 CPT2 HACD3 PPT1 ACSBG1 HADHA ACAT2 MCAT HSD17B12 ACADVL ACOX1 ACSL5 ACADL CPT1A EHHADH ACAA1 ACSL4 ACADM FADS2 HACD2

Column: mmc2.xlsx-Sheet1-Unnamed_15
Caption: Multimedia component 2
Genes (69): ADIPOR1 CPT1A IKBKB TNF MAPK10 G6PC3 PPARA NPY LEPR RELA IKBKG PPARGC1A PTPN11 ADIPOR2 ACSBG2 AKT1 STAT3 NFKBIB SLC2A4 MTOR RXRB PRKCQ AKT2 NFKBIE PCK2 MAPK9 CPT1B NFKB1 CHUK ACSL4 PRKAB2 ACSL1 PRKAG1 JAK2 AKT3 TNFRSF1B IRS4 PRKAG2 G6PC2 CD36 ACACB NFKBIA PRKAA1 SLC2A1 TRADD ADIPOQ IRS2 TRAF2 LEP SOCS3 PCK1 STK11 G6PC1 POMC CAMKK2 PRKAG3 CPT1C RXRG PRKAB1 MAPK8 AGRP ACSL5 ACSL6 TNFRSF1A ACSL3 ACSBG1 IRS1 RXRA PRKAA2

Column: mmc2.xlsx-Sheet1-Unnamed_16
Caption: Multimedia component 2
Genes (54): PIK3R1 ADRB3 PRKG2 LIPE PTGER3 TSHB ADCY7 ADCY4 ADCY3 PLAAT3 PRKACA ABHD5 PDE3B CGA AQP7 PIK3R3 PRKACG ADORA1 PRKG1 NPR1 TSHR ADCY9 PRKACB PIK3CD IRS4 PIK3CB PIK3CA AKT2 MGLL ADCY2 ADRB2 GNAI2 PNPLA2 GNAI3 FABP4 ADCY1 NPY INS INSR NPY1R ADCY5 AKT3 ADCY8 IRS1 GNAS PIK3R2 PLIN1 AKT1 IRS2 ADCY6 PTGS1 GNAI1 PTGS2 ADRB1

Column: mmc2.xlsx-Sheet1-Unnamed_17
Caption: Multimedia component 2
Genes (41): GOT2 SCARB1 PLPP1 AGPAT2 PLA2G3 PLA2G2F ABCA1 APOB MOGAT3 PLA2G12A PLA2G2A ACAT2 CLPS CEL APOA4 CD36 ABCG5 PLA2G12B FABP2 PNLIPRP2 NPC1L1 DGAT2 PLPP3 PLA2G2E PNLIP PLA2G5 PLA2G2C AGPAT1 MTTP PLA2G1B DGAT1 FABP1 PNLIPRP1 MOGAT2 PLPP2 APOA1 SLC27A4 PLA2G2D PLA2G10 ABCG8 LIPF

Column: mmc2.xlsx-Sheet1-Unnamed_18
Caption: Multimedia component 2
Genes (50): APOH CD36 LCAT MYLIP NCEH1 ANGPTL8 SCARB1 OSBPL5 APOA1 APOE TSPO VAPA PCSK9 APOC3 CETP LIPA VDAC3 SORT1 LPA NPC2 APOB LDLR CYP27A1 LPL VDAC1 ABCA1 APOA4 APOC1 SOAT1 LIPC LRPAP1 LRP2 SOAT2 STARD3 LDLRAP1 LIPG ABCG8 ANGPTL3 NPC1 ABCB11 VDAC2 ABCG5 APOA2 APOC2 VAPB CYP7A1 ANGPTL4 PLTP STAR LRP1

Column: mmc2.xlsx-Sheet1-Unnamed_19
Caption: Multimedia component 2
Genes (23): ACOT1 SCD5 ACOX3 ACOT4 ELOVL2 SCD ACOT7 ACAA1 FADS2 TECR HADHA ACOX1 HACD4 BAAT ELOVL6 HACD3 HACD2 ACOT2 HACD1 HSD17B12 ELOVL5 PECR FADS1

Column: mmc2.xlsx-Sheet1-Unnamed_20
Caption: Multimedia component 2
Genes (61): PLPP2 MOGAT3 PNLIPRP2 LIPG ALDH1B1 PLPP1 AGPAT4 ALDH2 GPAT2 GLA LPIN2 LPIN3 DGKB DGKI GK2 TKFC DGKH PLPP3 MOGAT1 PNPLA3 DGAT2 GPAT4 DGKK MGLL LPIN1 PNLIP GPAT3 ALDH3A2 CEL LIPC AGPAT1 GLYCTK LIPF AKR1B10 MOGAT2 DGKD AGPAT5 LPL ALDH7A1 DGKE DGKA DGKG PNLIPRP1 MBOAT1 ALDH9A1 AGPAT3 PLPP5 DGKZ AKR1B1 LCLAT1 DGAT1 MBOAT2 AGK AGPAT2 GK PLPP4 DGKQ GPAM AKR1A1 PNLIPRP3 PNPLA2

Column: mmc2.xlsx-Sheet1-Unnamed_21
Caption: Multimedia component 2
Genes (72): APOA2 AQP7 ANGPTL4 APOC3 CYP7A1 APOA1 CYP27A1 ADIPOQ ME1 FABP1 UCP1 ACSL5 FABP3 SLC27A2 NR1H3 PDPK1 PLTP ACADL CPT1C SCD ACSL1 ACSL3 ACADM ACSL4 MMP1 SCP2 CYP8B1 FABP2 FADS2 SLC27A4 SORBS1 SLC27A5 FABP4 DBI CPT2 ACOX3 PPARD PLIN4 RXRG HMGCS2 PPARG PPARA PCK2 LPL SLC27A6 GK2 PLIN1 ACOX1 CD36 FABP6 SLC27A1 PLIN2 EHHADH ILK GK FABP5 ACSL6 APOA5 PCK1 OLR1 FABP7 ACSBG2 SCD5 CPT1B ACOX2 UBC RXRB PLIN5 ACSBG1 RXRA ACAA1 CPT1A

Column: mmc2.xlsx-Sheet1-MSigDB
Caption: Multimedia component 2
Genes (735): PIK3CG FITM1 GPD2 PLA2G10 SMARCD3 ACOT1 GDPD5 OSBP BMX MORC2 LRP2 PTGS2 PTDSS2 TNFRSF21 PRKD1 ACOT11 CYP11B2 MED19 DECR2 CYP2E1 CGA SYNJ1 AGPS PLEKHA8 PIK3R4 PI4K2A MTMR3 SEC24A GK2 SCD GPAT3 BDH1 STARD4 MCEE CPTP LHB PHOSPHO1 AGPAT5 CDK19 AKR1C1 PIP5K1B OSBPL2 CAV1 PCYT2 CYP4F2 CYP11A1 GPD1L FABP2 CERS5 CYP4A22 PLD4 MED11 GSTM4 ACER3 MAPKAPK2 SQLE PLA2G2F PLEKHA1 MTMR1 SLC44A2 GK AKR1B15 CPNE7 ELOVL1 ACSBG1 PLA2G4E ACOX3 SPTSSA PLAAT4 AGPAT3 ME1 PEX11A CYP1B1 PHYH ABCA1 INPPL1 SUMF1 IDI2 SLC27A1 MMAA INPP5F HTD2 RXRA IDI1 OSBPL9 GGT5 INPP5J LBR CYP4B1 FABP12 INSIG2 BAAT PLAAT5 SLC25A1 APOA1 MED10 PLIN2 ACBD4 FABP6 ACBD6 CYP4F3 ANGPTL4 CUBN HMGCS1 MED23 FABP3 HSD3B7 PLPP3 GPX4 STARD6 ALOX12 PCYT1B PPARG PLA2G1B PLA2G15 LPCAT3 RAN MTMR2 KPNB1 ABCC3 PLAAT2 ACSF3 ESYT2 ALAS1 ACOT13 HSD11B2 AGPAT1 GPD1 ARF3 CYP21A2 CYP46A1 PNPLA4 ALOX5 FAAH2 ACSS3 MED1 ACOX2 PI4K2B NR1H2 ETNK2 THRAP3 CYP2J2 OSBPL5 SCD5 CPT1B PISD FDFT1 SEC24C TRIB3 MTMR9 MED22 SCP2 PLPP6 HSD17B13 MED13 HACD3 PLD6 ACER1 UGT1A9 FABP4 PTGES ARNT2 ARF1 PIK3R6 PLEKHA3 SMPD2 MED21 GM2A PECR CYP2D6 ALDH3B2 PTPMT1 SC5D MOGAT2 PLEKHA4 ARSL SGPP1 BDH2 PIK3C2A HPGDS PIK3CD SPTLC3 ACOXL ACSL5 ALOXE3 AGPAT2 THRSP SLC44A4 SBF1 CCNC STARD3 ACAD10 CYP24A1 MED6 ESYT1 TIPE3 OCRL AACS ECI2 SUMF2 HSD17B14 CYP19A1 DPEP1 ARSF PNPLA7 PLA2G3 CHAT ARSJ B3GALNT1 PSAP GALC MED14 PON2 MSMO1 PTGIS PNPLA3 LTC4S ACOT12 DGAT2L6 DDHD1 PPARD SRD5A3 ALPI GK3 OXCT1 MTMR14 DECR1 SLC22A5 ANKRD1 ENPP7 ACADL MBTPS1 LIPE HSD17B7 PLD1 CIDEA FDX2 ACSM3 TIAM2 CDS1 HELZ2 SLCO1B3 CPT2 PIK3CB DHRS7B OSBPL8 MOGAT3 FAR1 DBI PIK3R2 STARD10 GPAM MTMR4 HSD17B8 SLCO1B1 PIK3C2G MCAT TPTE2 NDUFAB1 SLC44A3 PRKAB2 TGS1 ALOX15 ORMDL1 LPIN1 DPEP3 SBF2 CYP1A2 MTMR8 MED4 PTGES2 GNPAT THEM4 PLA2G6 CERK SLC44A1 NCOA2 TPTE GLTP APOA5 TXNRD1 ORMDL2 ELOVL5 ARSB PNPLA8 GBA1 ACOX1 CEPT1 PITPNM2 CYP3A4 RUFY1 INPP5E ACP6 LPGAT1 HSD17B12 ALDH3A2 ASAH1 HADH PIK3C3 CYP7A1 CYP4F22 PTGR2 PLIN1 ABCB11 MED26 PLA2G5 CHD9 AMACR CHPT1 TBXAS1 PTEN MED9 STS CYP2R1 SYNJ2 FABP5 ACSM6 CRAT PITPNB CERS1 CERS4 GLB1 PTDSS1 RGL1 SGPL1 CHKB GC HSD3B2 NSDHL ACAT2 PIK3R3 TM7SF2 ALDH3B1 CYP27B1 MTM1 HDAC3 SP1 ARSA CPNE3 NCOR2 MVD ACSL3 GPAT4 PIP4P1 PPM1L PLB1 SLC10A1 PLA2G2D ECHS1 PLA2G2A TSPOAP1 LPIN3 MED17 HADHB PCTP HACL1 LPCAT2 CDK8 MED31 NR1D1 PPP1CB TBL1X PCCA DDHD2 SEC24D MED16 MGLL ACSL6 PIK3R1 SIN3B HSD17B2 PLA2G4A ACOT8 TECRL FAAH CERS2 MTMR12 GDPD3 MLYCD ACADVL MTMR10 ACACB SACM1L CHKA HILPDA MED15 ABCC1 INPP4A PIKFYVE CSNK1G2 PIP4K2C GDE1 MED8 PLEKHA6 MFSD2A MID1IP1 MECR ACSL4 CYP2C9 NRF1 NEU1 AGT PON3 SGPP2 CLOCK POMC ACBD5 CYP27A1 PLAAT3 NCOA6 OLAH DHCR24 ECI1 ARV1 TSPO STARD5 ACOT6 ALOX12B INPP5D PPT2 SREBF2 HSD17B11 PRKAA2 HSD3B1 GPX2 LGMN ABCB4 ACER2 GGPS1 PLA2G4D FAM120B STARD7 CPNE1 PLEKHA5 SRD5A1 HMGCR PEMT RAB5A SRD5A2 SLC10A2 CYP7B1 INSIG1 TIPE1 ACAT1 PLAAT1 PLPP2 CERS3 GPS2 VAPA PLA2G4C CYP4F11 FITM2 PRKACA ETNPPL ABHD4 CIDEC PRXL2B MBOAT2 ABHD5 PIP4K2B HSD11B1 BCHE INPP4B MED27 PRKACG HMGCL MED28 BMAL1 ELOVL2 NEU2 HMGCS2 AWAT2 ACBD7 DPEP2 OSBPL3 PITPNM1 PMVK SLC25A20 GPCPD1 HACD2 CYP8B1 MMUT CYP17A1 ACHE MOGAT1 MED12 SPTSSB VAC14 CDS2 PPT1 SELENOI PLA2G2E CERS6 GRHL1 ACSF2 PIK3CA NFYA SPHK1 RAB4A ALOX15B CROT LPCAT1 ACAD11 APOA2 MED30 PRKD3 ORMDL3 ARSI CSNK2A1 PLIN3 AKR1C3 ETNK1 SREBF1 TMEM86B FASN AKR1C4 PI4KA CD36 MBOAT7 FADS2 PITPNM3 MIGA2 SIN3A LPCAT4 DEGS2 CPT1A SUMO2 MED29 AGPAT4 CH25H UGCG PTGES3 FIG4 CYP39A1 GLB1L HSD17B4 PCCB CSNK2B HEXB FADS1 CBR4 EHHADH UGT8 LPIN2 ACLY UBE2I SPHK2 MBTPS2 OSBPL1A ACOT7 DGAT2 HSD17B3 EP300 ARSK HSD17B1 PIAS4 SEC24B PRKD2 AGMO PPARGC1A CYP2U1 ELOVL3 ELOVL7 SLC44A5 STARD3NL PNPLA2 ABHD3 NCOA3 HPGD CERT1 PLEKHA2 MVK MED18 FABP7 AKR1C2 GLA TBL1XR1 PLBD1 SMPD1 GGT1 ACADS ACADM MED24 PLA2G4F LCLAT1 PPP1CA PIK3R5 FABP1 PIK3C2B CYP51A1 FDXR GLIPR1 PIP4K2A MTF1 ASAH2 ESYT3 NUDT19 ELOVL4 FHL2 HACD1 PTGS1 PIP5K1A PTGDS MBOAT1 SMPD4 GPAT2 ABCD1 OSBPL10 SLCO1A2 NCOR1 PLPP1 PRKAG2 PPP1CC ACACA SLC27A3 SPTLC1 LSS AKR1B1 NFYB PTPN13 DGAT1 MTMR6 ACSL1 HADHA FA2H HEXA SLC25A17 CREBBP CTSA NR1H3 CYP4F8 PCYT1A INPP5K NR1H4 ESRRA HACD4 PLA2G4B PI4KB MED25 PLD2 THEM5 CYP1A1 CYP2C19 PLA2G12A GPX1 PNPLA5 SAMD8 CYP2C8 STAR MED20 PRKACB TNFAIP8 LIPH FABP9 AKR1D1 ACOT9 KDSR LIPI VAPB ACOT4 CSNK2A2 CDIPT SGMS1 FDPS PTGR1 FDX1 SULT2A1 AGK CPNE6 SAR1B ARSG ENPP6 PLD3 SGMS2 AWAT1 NCOA1 SLC27A2 GBA2 GDPD1 ARNT MED7 FAR2 ACOT2 ARSH ACAA1 CYP4A11 LTA4H HMGCLL1 MTMR7 MED13L PNPLA6 NPAS2 AHR SEC23A NEU4 NEU3 CRLS1 PPARGC1B TIPE2 RORA ALOX5AP PPARA VDR OSBPL6 NFYC MIGA1 B4GALNT1 ACAA2 CYP11B1 ELOVL6 OXCT2 SLC27A5 G0S2 TECR DHCR7 EBP HAO2 CBR1 RXRB RAB14 CARM1 PLA2R1 AHRR PIP5K1C SMPD3 PLA1A SCAP SPTLC2 PGS1 EPHX2 ALB ARSD DEGS1 ACSBG2 PON1

Column: mmc2.xlsx-Sheet1-Unnamed_23
Caption: Multimedia component 2
Genes (210): PIK3C3 GDE1 GPCPD1 PLEKHA2 PITPNB ARF1 GPAM PI4K2A MTMR7 PLA2G15 GDPD1 ETNK2 PI4KA PTPN13 LIPH CRLS1 PGS1 PI4KB GPD1L DDHD2 PIK3R6 PLD6 PIK3CB CSNK2B AGPAT4 PIK3CA PISD MTMR14 PLAAT2 TPTE2 PLAAT3 DGAT1 PLEKHA3 HADHB CPNE7 PLA2G6 PLAAT5 LCLAT1 SBF2 MTMR9 PIK3C2G SYNJ1 MTMR4 PHOSPHO1 PIP5K1B SLC44A5 CHPT1 PLBD1 PIK3C2B INPP5K PNPLA3 INPP5F PLA2G2E PIP4K2A AGPAT2 INPP4B SLC44A3 PITPNM1 GPD2 PTDSS1 OSBPL5 CHKA LIPI RAB5A LPCAT4 TIPE2 GPAT4 PLA2G2D PLA2G4D ABHD4 PIP5K1A MBOAT2 RAB14 TPTE GDPD3 PEMT PIP5K1C PITPNM2 PLA2G4C BMX AGK SBF1 DDHD1 PITPNM3 STARD7 GPAT3 DGAT2 ETNPPL MBOAT7 LPCAT2 PIK3CG PCYT1B PLA2G4E MFSD2A PCTP PIK3R4 CHAT LPIN1 PLB1 MTMR10 MTMR6 MGLL RAB4A PIP4P1 GPD1 PLA2G1B PLEKHA5 AGPAT1 OSBPL8 STARD10 SLC44A1 PLA2G4F ABHD3 MBOAT1 MIGA1 PTPMT1 FIG4 SLC44A4 TIPE3 CSNK2A1 ACP6 SLC44A2 CDIPT CPNE3 INPP5J PIP4K2C MTM1 GPAT2 ETNK1 SACM1L MTMR3 AGPAT5 SELENOI MTMR2 ARF3 INPP5E PLA1A ENPP6 INPPL1 CHKB SYNJ2 PLA2G2A LPCAT1 PLEKHA6 TIPE1 CPNE1 PLAAT1 CSNK2A2 CDS2 MTMR1 ALPI MIGA2 OCRL HADHA TNFAIP8 LPGAT1 AWAT2 PLD3 PLD4 GDPD5 PCYT1A LPCAT3 PTEN PIK3CD PLA2G10 PLA2G4B ACHE PIK3R3 PIK3C2A PNPLA8 LPIN2 PLAAT4 AGPAT3 MTMR12 PIK3R5 PLA2G12A PLA2G3 BCHE PNPLA6 GNPAT OSBPL10 PIKFYVE PNPLA7 PI4K2B PLD2 RUFY1 TMEM86B LPIN3 INPP5D INPP4A MTMR8 CPNE6 PLA2G5 PIK3R1 PIP4K2B PIK3R2 CEPT1 PNPLA2 PLA2R1 PLA2G4A PLD1 PLEKHA4 VAC14 CDS1 PLEKHA8 PTDSS2 PLEKHA1 DGAT2L6 PLA2G2F PCYT2

Column: mmc2.xlsx-Sheet1-Unnamed_24
Caption: Multimedia component 2
Genes (157): DHCR24 INMT ACOT8 AOC3 CEL UROD ME1 MIX23 ACOT2 GLUL DLD CYP1A1 DLST CRAT REEP6 AADAT ODC1 ECHS1 ADIPOR2 NSDHL FABP1 ACADM D2HGDH BLVRA FABP2 GSTZ1 S100A10 DECR1 ELOVL5 ACSL5 HSD17B4 UGDH PRDX6 VNN1 EHHADH HSPH1 TP53INP2 LDHA PDHA1 CRYZ MCEE ALDH1A1 H2AZ1 LTC4S GABARAPL1 SDHD PDHB CYP4A22 ACSS1 ALDH3A2 CBR1 BCKDHB ADH1C NTHL1 CPT2 ACAA2 HPGD YWHAH IDH3G IDI1 ECI2 IDH1 UBE2L6 ECH1 UROS LGALS1 HADH ALDOA MLYCD ACAA1 PTS CPOX ETFDH AQP7 OSTC ENO3 G0S2 PPARA SERINC1 CA4 ECI1 RAP1GDS1 ACO2 CBR3 PTPRG CYP4A11 SUCLG2 KMT5A HMGCS1 ACOX1 MDH1 NCAPH2 ACAT2 AUH BPHL CD36 METAP1 ALDH9A1 MIF HCCS ACADVL RETSAT MDH2 HAO2 SDHA ERP29 PCBD1 CIDEA HSDL2 GPD2 ACADL GCDH APEX1 RDH11 PSME1 NBN ADSL FMO1 ADH7 SUCLG1 HMGCL SUCLA2 ACADS MGLL HMGCS2 HSD17B10 TDO2 HSD17B11 CPT1A ENO2 HSD17B7 IDH3B MAOA HIBCH ALDH3A1 SMS CA2 RDH16 ACSM3 ACSL4 SLC22A5 FASN GAPDHS GPD1 HADHB SDHC ACSL1 GRHPR CD1D EPHX1 HSP90AA1 BMPR1B IL4I1 ALAD CA6 GAD2 FH

Column: mmc2.xlsx-Sheet1-Unnamed_25
Caption: Multimedia component 2
Genes (49): DGKQ AKR1A1 PNPLA3 PNLIPRP1 GPAT4 AGPAT2 PLPP3 PNLIP PLPP2 DGAT2 GPAM LCLAT1 AGPAT1 AWAT2 LIPG GK2 MBOAT2 DGKE LIPC ALDH7A1 DGKI GPAT2 AGPAT4 ALDH2 GPAT3 DGKG DGKA ALDH3A2 ALDH9A1 PLPP1 CEL DGKH DGKZ AKR1B1 DGAT1 MBOAT1 AGK PNLIPRP2 DGKD GLYCTK GK AGPAT3 DGKB GLA TKFC MGLL LIPF LPL ALDH1B1

Column: mmc2.xlsx-Sheet1-Unnamed_26
Caption: Multimedia component 2
Genes (76): PGS1 GPD2 CHPT1 LCAT ACHE PLA2G2F DGKZ DGKQ PLA2G10 MBOAT1 ADPRM JMJD7-PLA2G4B PCYT2 PLA2G4B PLA2G4A GPD1L PLA2G12A PLA2G2E PCYT1A PTDSS1 PCYT1B PTDSS2 PLA2G2D ETNK2 CHKA GPAT3 PISD PEMT PLD1 LCLAT1 PLA2G4E GPAM AGPAT2 LPCAT3 GPAT4 GNPAT PLPP2 ETNK1 PLA2G5 DGKE GPAT2 GPD1 LPCAT2 AGPAT4 CDIPT LYPLA1 DGKI PLA2G1B AGPAT1 CRLS1 CDS2 PLA2G2C CHAT PLA2G6 PLPP3 MBOAT7 PLA2G15 PHOSPHO1 DGKG MBOAT2 PLA2G12B DGKA CHKB DGKD DGKH LYPLA2 PLD2 AGPAT3 LPGAT1 DGKB LPCAT1 PLA2G2A PLPP1 CDS1 PLA2G3 LPCAT4
